Paper: PMC11333728
Source: Rummagene, which extracts columns of genes from supplementary tables. Genes are given as human symbols even where the study used another organism, and not in the table's order.

Column: 41598_2024_69302_MOESM1_ESM.docx-6-List_of_shared_key_genes_sKGs_from_PPI_network_based_on_different_topological_measures
Genes (10): CDC42, CXCL8, FN1, GOT2, IL1B, JUN, SCARB1, TLR2, TLR4, VIM

Column: 41598_2024_69302_MOESM1_ESM.docx-7-Table_S7_The_significant_prognostic_value_of_CpG_in_sKGs
Genes (8): CDC42, FN1, GOT2, IL1B, JUN, SCARB1, TLR2, VIM
